Paper: PMC11697438
Source: Rummagene, which extracts columns of genes from supplementary tables. Genes are given as human symbols even where the study used another organism, and not in the table's order.

Column: 41467_2024_Article_54686.nxml-Table_1-Marker
Genes (7): CCL21 CD34 CD36 MCAM PECAM1 PTPRC TNC

Column: 41467_2024_Article_54686.nxml-Table_2-Marker
Genes (5): CCL21 CD34 MCAM PECAM1 PTPRC

Column: 41467_2024_54686_MOESM5_ESM.csv--Unnamed_7
Genes (1502): A2M ABCA10 ABCA6 ABCA8 ABCA9 ABCC3 ABCC9 ABI3BP ABLIM1 ABR ACKR3 ACKR4 ACTA2 ACTB ACTG2 ACTN1 ACTN4 ACTR3 ACVRL1 ADAMTS1 ADAMTS4 ADAMTS5 ADAMTSL3 ADAMTSL4 ADAP2 ADCY6 ADD3 ADGRF5 ADGRL3 ADH1B ADH5 ADIRF ADISSP ADM ADRA2A AEBP1 AGAP2 AGT AGTR1 AHNAK AHNAK2 AHR AK1 AKAP1 AKAP12 AKAP6 AKR1C1 AKR1C3 ALDH1A1 ALDH2 ALDH3A2 ALDOA ALKBH7 AMD1 AMOTL2 ANAPC11 ANAPC15 ANAPC16 ANG ANGPT1 ANGPT2 ANGPTL1 ANGPTL2 ANGPTL4 ANK2 ANKH ANKRD29 ANKRD35 ANO1 ANP32B ANTXR1 ANTXR2 ANXA1 ANXA2 ANXA4 ANXA5 AOC3 AOPEP AOX1 AP3S1 APBB2 APLP2 APOC1 APOD APOE APOL1 APOL4 APOL6 APOLD1 APP AR ARHGAP1 ARHGAP10 ARHGAP15 ARHGAP17 ARHGAP21 ARHGAP29 ARHGAP42 ARHGDIB ARHGEF10L ARHGEF17 ARHGEF25 ARHGEF7 ARID5A ARID5B ARL5B ARL6IP4 ARL6IP5 ARLN ARPC1A ARPC1B ARPC2 ARPC5 ARRDC3 ASAH1 ASAP1 ASPH ASPN ATF3 ATP1A2 ATP1B2 ATP2A2 ATP2B4 ATP5F1A ATP5F1B ATP5F1D ATP5MC2 ATP5MG ATP5MK ATP5PD ATP5PF ATP5PO ATP6AP2 ATP6V0E1 ATP6V1F AURKAIP1 AVPR1A B3GNT2 B4GALT1 BAG1 BAG3 BASP1 BBLN BCAM BDH2 BEX3 BEX4 BGN BHLHE40 BHLHE41 BICC1 BIRC3 BLVRB BMP5 BOC BST2 BTG1 BTG2 C11orf96 C12orf75 C17orf58 C1QTNF1 C1QTNF3 C1QTNF4 C1QTNF7 C1R C1S C1orf21 C2 C3 C3orf70 C7 CAB39L CABP1 CACYBP CADM3 CALCRL CALD1 CALM2 CALM3 CALU CAMK2G CAMK2N1 CAMTA1 CAP1 CAP2 CAPG CAPN6 CAPZA2 CARHSP1 CASP4 CASQ2 CAST CAV1 CAV2 CAVIN1 CAVIN2 CAVIN3 CBR3 CCDC102B CCDC107 CCDC146 CCDC186 CCDC3 CCDC71L CCDC80 CCL19 CCL2 CCL21 CCL5 CCL8 CCN1 CCN2 CCN5 CCND1 CCNI CCNL1 CCPG1 CCR10 CD109 CD151 CD164 CD248 CD302 CD34 CD36 CD44 CD47 CD55 CD59 CD74 CD82 CD9 CD99 CDC42EP4 CDC42EP5 CDH11 CDH6 CDKN1A CDKN1C CDO1 CDS2 CEBPB CEBPD CELF2 CEP126 CFD CFH CFLAR CH25H CHCHD10 CHD9 CHLSN CHN1 CHPT1 CHRDL1 CHURC1 CILP CITED2 CKB CKS1B CLDN11 CLEC11A CLEC14A CLEC2B CLEC3B CLMN CLMP CLSTN2 CLSTN3 CLU CMKLR1 CMYA5 CNGA1 CNN1 CNN3 CNTFR CNTN1 COBLL1 COCH COL12A1 COL14A1 COL15A1 COL16A1 COL18A1 COL1A1 COL1A2 COL3A1 COL4A1 COL4A2 COL5A2 COL5A3 COL6A1 COL6A2 COL6A3 COL6A6 COL8A1 COLEC12 COMP COPRS CORO1B CORO1C COX14 COX17 COX20 COX4I1 COX4I2 COX5B COX6A1 COX6B1 COX6C COX7A1 COX7A2 COX7B COX7C COX8A COXFA4 COXFA4L2 CPE CPED1 CPNE3 CPQ CPXM2 CRABP2 CREB5 CREG1 CRIM1 CRIP1 CRIP2 CRISPLD2 CRLF1 CRTAP CRTC3 CRYAB CRYBG3 CSDC2 CSDE1 CSGALNACT1 CSRNP1 CSRP1 CSRP2 CST3 CSTB CTDSPL CTHRC1 CTSB CTSC CTSF CTSH CTSK CTSL CTSS CX3CL1 CXCL10 CXCL12 CXCL14 CXCL2 CXCL3 CXCL9 CXXC5 CYB5A CYBA CYBRD1 CYC1 CYCS CYGB CYP1B1 CYP26B1 CYP27A1 DAAM1 DAB2 DACT3 DBI DBN1 DCBLD1 DCLK1 DCN DDAH2 DDIT4L DDR2 DDT DDX3X DEGS1 DEPP1 DGKG DGKH DHRS3 DIO2 DIXDC1 DKK3 DLC1 DLX5 DMD DMPK DNAJA1 DNAJB1 DNAJB4 DOCK4 DPP7 DPT DPYSL2 DPYSL3 DRAP1 DST DSTN DUSP1 DUSP8 DYNC1H1 DYNC1LI2 DYNLT1 EBF2 ECI1 ECM1 ECRG4 EDIL3 EDNRA EEA1 EEF1B2 EEF1D EEF2 EFEMP1 EFEMP2 EFHD1 EGFLAM EGFR EGR1 EGR3 EHD2 EID1 EIF3A EIF3G EIF3H EIF3K EIF4A3 EIF4B EIF4G2 EIF5B ELN EMCN EMILIN1 EMILIN2 EMP1 EMP2 EMP3 EMX2 ENAH ENG ENHO ENO1 ENPEP ENPP1 ENPP2 ENTPD1 ENTPD3 EPAS1 EPB41L2 EPHA2 EPHA3 EPHX1 EPS8 EPS8L1 ERRFI1 ESAM ETFB ETS1 ETS2 EZR F10 F2R F2RL2 F3 FABP4 FABP5 FADS3 FAM107B FAM114A1 FAM133B FAM13C FAM162B FAM180B FAM3C FAM43A FAP FARP1 FAT1 FBLIM1 FBLN1 FBLN2 FBLN5 FBN1 FBXL13 FBXL22 FBXO32 FCGRT FGF10 FGF18 FGF7 FGFBP2 FGFR1 FGL2 FHL1 FHL2 FHL5 FIBIN FILIP1 FILIP1L FIS1 FKBP1A FLNA FMO1 FMO2 FN1 FNBP1L FNDC1 FOS FOSB FOXC1 FOXC2 FOXS1 FRK FRMD3 FRMD4A FRMD6 FRY FRZB FST FSTL1 FTL FXYD1 FXYD5 FXYD6 FYN GABARAPL2 GABRD GADD45A GADD45B GALNT15 GAP43 GAPDH GAS1 GAS6 GAS7 GBP2 GBP4 GDF10 GEM GFRA1 GGT5 GHR GJA4 GJC1 GLG1 GLRX5 GLT8D2 GLUD1 GLUL GNAI1 GOLIM4 GPAT2 GPC3 GPM6B GPNMB GPR20 GPRC5C GPRIN3 GPX1 GPX3 GPX4 GPX8 GREM2 GRIP2 GRN GSN GSTK1 GSTM3 GSTM5 GUCY1A1 GUCY1A2 GUCY1B1 GUK1 GXYLT2 GYPC H2AZ1 H4C3 HACD1 HAPLN1 HAS2 HCFC1R1 HDLBP HEBP1 HEG1 HERPUD1 HES1 HES4 HEXB HEY2 HGF HIC1 HIF1A HIGD1B HIGD2A HINT1 HLA-A HLA-B HLA-DPA1 HLA-DPB1 HLA-DQA1 HLA-DRA HLA-DRB1 HLA-DRB5 HLA-E HLA-F HMCN1 HMCN2 HNRNPA1 HOPX HRC HRH2 HSBP1 HSD17B11 HSDL2 HSP90AA1 HSP90AB1 HSPA1A HSPA1B HSPA6 HSPA8 HSPB1 HSPB8 HSPD1 HSPE1 HSPG2 HSPH1 HTRA1 HTRA3 ICAM1 ICAM2 ID1 ID2 ID3 ID4 IER2 IER3 IER5 IER5L IFI16 IFI27 IFI27L2 IFI44L IFI6 IFIT1 IFIT3 IFITM1 IFITM2 IFNGR1 IFNGR2 IFT81 IGF1 IGF2 IGFBP2 IGFBP3 IGFBP4 IGFBP5 IGFBP6 IGFBP7 IGSF10 IL11RA IL13RA1 IL16 IL1R1 IL32 IL33 IL34 IL6ST ILK IMMP2L INAFM1 INF2 INHBA INMT INPP4B INPP5A INTS6 IQGAP1 IRAG1 IRF1 IRF8 ISCU ISG15 ISLR ISM1 ISYNA1 ITGA1 ITGA11 ITGA7 ITGA8 ITGB1 ITGB1BP1 ITGB5 ITGBL1 ITIH3 ITIH5 ITM2A ITM2B ITM2C ITPK1 ITPR1 JAG1 JAM2 JCHAIN JDP2 JUN JUNB KANK2 KCNA5 KCNAB1 KCNE4 KCNJ8 KCNMA1 KCNMB1 KCTD12 KDELR2 KIAA0040 KIAA0930 KIAA1217 KIF13A KIF5B KITLG KLF10 KLF2 KLF3 KLF4 KLF6 KLF9 KLHDC8B KLHL23 KRT18 KTN1 LAMA2 LAMA3 LAMA4 LAMB1 LAMB2 LAMC1 LAMP1 LAMP2 LAP3 LAPTM4A LAPTM4B LARP6 LBH LDB2 LDB3 LDHA LDHB LEPR LGALS3 LGALS3BP LGALSL LGI4 LGMN LGR5 LHFPL6 LIFR LIMA1 LIMS2 LINGO1 LITAF LMO4 LMOD1 LOXL1 LPAR1 LPL LPP LRP1 LRPAP1 LRRC10B LRRC17 LRRC32 LRRFIP1 LRRN4CL LSAMP LSP1 LTBP1 LTBP2 LTBP3 LTBP4 LUM LY6E MAB21L2 MAFB MAFF MAGED2 MAMDC2 MAN1A1 MAOA MAP1A MAP1B MAP1LC3A MAP2 MAP3K7CL MAP7D3 MAPRE2 MARCKS MARK1 MAT2A MATN2 MCAM MCL1 MDH2 MDK MEDAG MEF2C MESD METRN METRNL MFAP4 MFAP5 MFGE8 MGLL MGP MGST1 MGST2 MGST3 MICAL2 MICOS10 MICU3 MIS18BP1 MME MMP16 MMP2 MMP23B MMP3 MNDA MOB2 MORF4L1 MPRIP MPZL1 MRC2 MRGPRF MRPL33 MRPS6 MRTFB MSC MSRB2 MSRB3 MSX1 MT-ATP8 MT-ND4L MT1A MT1E MT1M MT1X MT2A MTCH1 MTDH MTHFD2 MTPN MUC7 MX2 MXI1 MXRA5 MXRA7 MXRA8 MYBBP1A MYC MYCBP2 MYDGF MYH11 MYH9 MYL12A MYL12B MYL6 MYL9 MYLIP MYLK MYO1B MYOC MYOCD MYOM1 MZT2B NABP1 NACA NAMPT NAV1 NBL1 NCK2 NCKAP5 NCOA7 NCS1 NDRG1 NDRG2 NDUFA13 NDUFA2 NDUFAB1 NDUFB10 NDUFB2 NDUFB7 NDUFB8 NDUFS6 NDUFS8 NDUFV2 NEDD8 NEGR1 NES NET1 NEU1 NEURL1B NEXN NFASC NFE2L2 NFIA NFIB NFIC NFIL3 NFIX NFKB2 NFKBIA NFKBIE NFKBIZ NHERF2 NIBAN1 NID1 NKD2 NME4 NMNAT2 NNMT NOL3 NOP53 NOTCH2 NOTCH3 NOVA1 NPC2 NPNT NPY1R NR2F1 NR2F2 NR4A1 NRARP NRGN NRIP1 NRIP2 NRN1 NRP1 NSA2 NT5C3B NT5DC2 NT5E NTF3 NTHL1 NTM NTN4 NTRK2 NTRK3 NUCB2 NUCLEOLIN NUDT4 NUFIP2 NUPR1 OAF OAT OAZ1 OAZ2 ODC1 ODF2L OGN OLA1 OLFML1 OLFML2A OLFML2B OLFML3 OMD OR51E1 OSBPL1A OSBPL9 OSR1 OSR2 OSTC P2RY14 P4HA2 PACSIN2 PALLD PALM PAM PAMR1 PAPLN PARM1 PAWR PBXIP1 PCBD1 PCDH18 PCDH9 PCM1 PCOLCE PCOLCE2 PCSK7 PDCD4 PDCL3 PDE1A PDE3A PDE4DIP PDE5A PDE7B PDGFA PDGFD PDGFRA PDGFRB PDGFRL PDIA3 PDLIM1 PDLIM2 PDLIM3 PDLIM4 PDLIM5 PDLIM7 PELO PFN1 PGAM2 PGF PGM5 PGRMC1 PHACTR2 PHLDA1 PHLDA2 PHLDA3 PHLDB2 PHPT1 PI16 PICALM PID1 PIGT PIK3R1 PIM1 PIM3 PIP PKIG PLA2G2A PLAAT4 PLAC9 PLAGL1 PLBD1 PLCB4 PLCE1 PLD3 PLEKHA5 PLEKHH2 PLEKHO1 PLIN2 PLK2 PLN PLP2 PLPP1 PLPP3 PLPPR4 PLS3 PLSCR1 PLSCR4 PLTP PLXDC1 PLXDC2 PMEPA1 PMP22 PNRC1 PODN POLR2L POMP PPA1 PPDPF PPFIBP1 PPIB PPIC PPL PPM1L PPP1CB PPP1R12A PPP1R12B PPP1R12C PPP1R14A PPP1R14B PPP1R15A PPP1R1A PPP1R3C PPP2R5A PRDX5 PRDX6 PRELP PREX2 PRKAR2B PRKG1 PRNP PROCR PROS1 PRPH PRRX1 PRRX2 PRSS23 PRXL2A PSAP PSMB6 PSMB9 PSME2 PSMG2 PTEN PTGDS PTGER3 PTGES PTGFR PTGFRN PTGIS PTGS2 PTK2 PTMA PTMS PTN PTP4A3 RAB13 RAB32 RABGAP1 RAD23A RALGPS2 RAMP1 RAMP2 RAP1A RARRES1 RARRES2 RASAL2 RASD1 RASGRP2 RASL11A RB1 RBM24 RBP5 RBPMS RBPMS2 RCAN2 RCN1 RCN3 RCSD1 RECK REEP1 REEP5 REL RELB RELL1 REM1 RERG RERGL REXO2 RFTN1 RGCC RGMA RGS10 RGS16 RGS3 RGS5 RGS6 RHOB RHOBTB3 RHOQ RHOU RIPOR2 RNASEH2C RNASET2 RND3 RNF115 RNF152 RNF19A RNH1 ROCK1 ROCK2 RORA RPL12 RPL13A RPL23 RPL23A RPL27 RPL27A RPL34 RPL35 RPL36 RPL36AL RPL37 RPL37A RPL38 RPL39 RPL4 RPL5 RPL7 RPLP0 RPLP2 RPS10 RPS11 RPS12 RPS17 RPS20 RPS24 RPS27 RPS27L RPS29 RPS4Y1 RPS5 RPS6 RPSA RRAD RRAS RRBP1 RSPO3 RSRP1 RTN3 RTN4 RUNX1T1 S100A10 S100A11 S100A13 S100A16 S100A4 S100A6 SAMD11 SAMHD1 SASH1 SAT1 SAV1 SBDS SBSPON SCARA3 SCARA5 SCN3A SCN4B SCN7A SCP2 SCPEP1 SDC2 SEC11A SEC62 SELENBP1 SELENOM SELENOP SELENOW SEMA3C SEMA4A SEMA5A SERBP1 SERPINE1 SERPINE2 SERPINF1 SERPING1 SERPINI1 SERTAD1 SESN3 SESTD1 SFRP1 SFRP2 SFRP4 SGCA SGCE SGCG SGIP1 SH3BGRL SH3BGRL3 SH3BP5 SH3D19 SH3RF1 SIVA1 SIX1 SKIL SLC12A2 SLC25A36 SLC25A4 SLC25A5 SLC25A6 SLC29A1 SLC2A3 SLC38A11 SLC38A2 SLC66A3 SLC7A2 SLC8A1 SLC9A9 SLCO1C1 SLFN5 SLIRP SLIT2 SLIT3 SLMAP SLPI SMARCA2 SMARCD3 SMIM12 SMIM14 SMOC2 SMR3B SMTN SNCG SNED1 SNRK SNRPD2 SNTA1 SNTB2 SNU13 SNX9 SOCS1 SOCS3 SOD2 SOD3 SORBS1 SORBS2 SORBS3 SORT1 SPARC SPARCL1 SPECC1 SPEG SPOCK1 SPON2 SPRED1 SPRY1 SPTAN1 SPTBN1 SQSTM1 SRI SRPX SRSF11 SRSF7 SSC5D SSPN SSR2 SSTR2 ST13 ST3GAL4 STAT1 STEAP4 STING1 STMP1 STOM STXBP6 SULF1 SUMO3 SUSD5 SVEP1 SVIL SWAP70 SYNE1 SYNE2 SYNM SYNPO2 SYPL1 SYTL2 TAC1 TAGLN TAGLN2 TAPBP TAX1BP1 TBC1D1 TBX2 TBX3 TCEAL4 TCF12 TCF15 TCF4 TCF7L2 TCIM TDO2 TECR TESC TFPI TGFB1 TGFB1I1 TGFBI TGFBR2 TGFBR3 THBD THBS1 THBS2 THBS4 THY1 TIMP1 TIMP2 TINAGL1 TIPARP TLE5 TLN1 TM4SF1 TMA7 TMED3 TMEM100 TMEM119 TMEM176A TMEM176B TMEM204 TMEM38B TMEM51 TMEM74B TMEM98 TMSB10 TMSB4X TMX4 TNC TNFAIP2 TNFAIP3 TNFAIP6 TNFRSF12A TNFRSF1A TNFSF10 TNFSF13B TNFSF14 TNN TNNT3 TNS1 TNXB TOMM7 TP53I3 TP53INP2 TPBG TPM1 TPM2 TPM3 TPPP3 TPR TPST1 TRAM1 TRIM22 TRIM47 TRIO TRIOBP TRNP1 TSC22D1 TSC22D3 TSHZ2 TSPAN15 TSPAN4 TSPAN8 TSPO TTC3 TTLL7 TUBA1C TUBB TUBB4B TUSC1 TWIST1 TXN TXNIP TYMP UACA UAP1 UBA2 UBA52 UBD UBE2H UBE2M UBE2S UBL3 UBXN4 UFC1 UGCG UQCC2 UQCR11 UQCRB UQCRC1 UQCRC2 UQCRH UTRN VAMP5 VASP VAT1 VCAM1 VCAN VCL VDAC2 VEGFA VEGFB VIM VIPR1 VIT VKORC1 VMP1 VPS13D WDR1 WFDC1 WLS WNT6 WSB1 WTIP WWTR1 XAF1 XG YBX1 YBX3 ZBTB10 ZBTB20 ZC3HAV1 ZCCHC24 ZEB1 ZEB2 ZFHX3 ZFHX4 ZFP36 ZFP36L1 ZFP36L2 ZFYVE21 ZNF503 ZNF706 ZYX

Column: 41467_2024_54686_MOESM7_ESM.xlsx-Fig2B-features_plot
Genes (26): ABCC9 ACKR3 ACTA2 CCL19 CCL21 CD34 CD36 CD55 CD82 CDKN1A ENPP2 F2R FAP FOSB ICAM1 MCAM PDGFRA PDGFRB RGS5 SERPINE2 SLC38A11 SLMAP THY1 TNC TNFSF13B VCAM1

Column: 41467_2024_54686_MOESM7_ESM.xlsx-Fig2C-feature
Genes (8): CCL19 CCL21 CD34 CD36 CD82 MCAM THY1 TNC

Column: 41467_2024_54686_MOESM7_ESM.xlsx-Fig3B-feature
Genes (8): CCL19 CCL21 IFNGR1 IRF1 NFKB2 RELB SOCS1 TNFRSF1A

Column: 41467_2024_54686_MOESM7_ESM.xlsx-Fig4BSicca-feature; 41467_2024_54686_MOESM7_ESM.xlsx-Fig4BSjD-feature
Genes (12): CCL19 CCL21 CD40 CD40LG CXCL13 CXCL9 IFNG NFKB2 RELB TNF TNFRSF13B TNFSF13B

Column: 41467_2024_54686_MOESM7_ESM.xlsx-Fig4C-Unnamed_0
Genes (35): C3 CAV1 CCL19 CCL2 CCL21 CCL5 CD24 CD74 CD82 CD9 CXCL10 CXCL14 CXCL9 HLA-A HLA-B HLA-DQB1 HLA-DRB1 HLA-F IL32 IL34 IRF8 ISG15 LIFR NFKB2 PDGFRL PI16 RELB S100A10 SFRP1 SFRP2 STAT1 THY1 TNC TNFSF13B VCAM1
